Paper: PMC3402184
Gene lists read by software from the paper's tables and supplementary files (Rummagene). Names were converted to human gene symbols, whatever the organism studied; row order is not kept.

Column: ERC120007.nxml--L_M
Caption: at 1.3-fold change cutoff in LYO over its own paired MYO is shown in **Table 1**  The ratio of the expression of miR-200c, ZEB1, ZEB2, TIMP2, FBLN5, and VEGFA in each leiomyoma (L) over its own paired myometrium (M) from untreated group (n=43) representing to follicular (Follicular; n=12) and luteal (Luteal; n=19) phases of the menstrual cycle and women experiencing AUB (n=12) and those who received GNRHa (n=9), Depo (n=17), and those taking OCPs (n=7). The ratio represents the number of leiomyoma over its own paired myometrium expressing elevated (up) or lower (down) levels of miR-200c and its target genes at 1.3-fold change cutoff with percentage shown in parentheses for each group and total number of paired tissues analyzed (n value)miR-200cUpDownn valueZEB1ZEB2TIMP2FBLN5VEGFA
Genes (5): FBLN5, TIMP2, VEGFA, ZEB1, ZEB2
